Paper: PMC8070069
Gene lists read by software from the paper's tables and supplementary files (Rummagene). Names were converted to human gene symbols, whatever the organism studied; row order is not kept.

Column: medicina-57-00366.nxml--RefGene
Caption: their capacity to differentiate into specific cell types (https://www.ebi.ac.uk/QuickGO/term/GO:0045165 (accessed on 9 February 2021)). **Table 1**  Members of the gene ontology (GO) term “cell fate commitment”POU6F2TENM4KDM6BAPC2OLIG2TBX1
Genes (6): APC2 KDM6B OLIG2 POU6F2 TBX1 TENM4
